Paper: PMC11973959
Gene lists read by software from the paper's tables and supplementary files (Rummagene). Names were converted to human gene symbols, whatever the organism studied; row order is not kept.

Column: v1.xml-Table_1-PRMT
Genes (9): PRMT9 PRMT8 CARM1 PRMT1 PRMT7 PRMT3 PRMT2 PRMT6 PRMT5
